Paper: PMC4305369 (part 1 of 2)
Gene lists read by software from the paper's tables and supplementary files (Rummagene). Names were converted to human gene symbols, whatever the organism studied; row order is not kept.

Column: mmc2.xlsx-cES-GeneSymbol
Caption: presenting at least one difference in expression between the different cell types were selected (**Table S2**)  Table S2List of all differentially expressed genes.The table is composed of the different files of the differentially expressed genes of CEF, BM2, cES, cBC and PGC. The cell type score is indicated (column Q) and calculated by summing all the scores for a defined probe ID
Genes (1950): AADACL4 AANAT AATF ABCB6 ABCC1 ABCC5 ABCG1 ABCG2 ABHD6 ABLIM1 ACADL ACAP3 ACAT2 ACBD7 ACKR3 ACOT7 ACOX1 ACSBG2 ACSF2 ACSL5 ACSS1 ACSS2 ACTA1 ACTA2 ACTC1 ACTN1 ACTN2 ACVR2B ADAD1 ADAM23 ADAMTS1 ADAMTS13 ADAMTS2 ADAMTS5 ADAMTSL2 ADAMTSL3 ADAP2 ADGRG3 ADGRL2 ADIPOR2 ADORA2B ADPRH ADRB2 ADSL AFAP1 AFMID AGA AGAP3 AGBL4 AGPAT2 AGR2 AGRN AHCTF1 AHNAK AHRR AIDA AIF1L AIFM3 AK1 AKAP12 AKAP17A AKAP9 AKR1A1 AKR1B10 AKR1D1 ALDH1A2 ALDH1L2 ALDH3A2 ALDOB ALOX5AP AMN1 AMOTL2 AMT AMY1A AMY2A ANG ANGPT1 ANGPTL2 ANK2 ANKDD1B ANKMY1 ANKRD1 ANKRD13A ANKRD22 ANKRD31 ANKRD44 ANKRD9 ANO3 ANTKMT ANTXRL ANXA1 ANXA13 ANXA5 ANXA6 ANXA7 AOAH AP1S2 AP1S3 AP2B1 AP3M2 AP3S2 APBB2 APCDD1L APOD APPL2 AQP9 AR ARAP3 AREG ARFGAP1 ARG2 ARHGAP15 ARHGAP25 ARHGAP26 ARHGAP28 ARHGAP45 ARHGAP8 ARHGDIB ARHGEF19 ARHGEF9 ARID5B ARL10 ARL2BP ARL5B ARMC2 ARMC7 ARPC1B ARPC5 ARPC5L ARSB ARSJ ARSK ASAP1 ASB9 ASCL1 ASCL3 ASNS ASPN ASS1 ASTE1 ASTL ASXL3 ASZ1 ATG12 ATL1 ATOH1 ATOH8 ATP10A ATP13A4 ATP1B1 ATP2A3 ATP2B1 ATP6AP1 ATP6AP2 ATP6V0D2 ATP6V1C2 ATP6V1G3 ATP8A1 ATP8B1 ATPAF1 ATXN1 AURKA AXIN2 B2M B3GAT2 B3GNT7 B4GALNT4 B4GALT2 BAAT BACE2 BAG3 BAMBI BARD1 BARX1 BASP1 BBS12 BBX BCAR1 BCAS3 BCDIN3D BCKDHB BCL11A BCLAF1 BCO1 BDNF BEAN1 BEND4 BEST1 BGLAP BHLHE23 BHLHE40 BHMT BIN2 BIRC5 BLNK BMAL2 BMP2 BMP2K BMP7 BMPER BNIP3 BOC BOK BORA BPHL BPI BRIX1 BSPRY BST1 BTC BTG1 BTG2 BTK BTN1A1 BUB1B C1QA C1QB C1QBP C1QC C1QTNF12 C1QTNF3 C2CD2 C3 C3AR1 C4BPA CA10 CAB39L CACFD1 CACNA2D1 CACNA2D3 CACNG3 CADM1 CALD1 CALML3 CALN1 CALR3 CAMK2D CAMP CAPN10 CAPN2 CAPN3 CARD11 CARMIL1 CAST CASTOR2 CAVIN2 CBLN2 CCDC112 CCDC125 CCDC167 CCDC61 CCDC69 CCDC80 CCDC83 CCK CCL4 CCN1 CCN2 CCN4 CCNA1 CCNB2 CCNB3 CCND3 CCNE2 CCNF CCNI2 CCNJL CCPG1 CCR5 CD109 CD1B CD1C CD200R1 CD24 CD28 CD300A CD38 CD47 CD59 CD72 CD74 CD80 CD83 CD9 CD99L2 CDAN1 CDC20 CDC25A CDC42BPA CDC45 CDCA7 CDH1 CDH11 CDH13 CDH2 CDH3 CDH7 CDK1 CDK19 CDK2AP1 CDKN2A CDKN2B CDKN3 CDO1 CDS1 CDX2 CEBPB CELA2A CENPC CENPH CENPL CENPQ CEP104 CEP170 CEP55 CEP85L CFAP36 CFAP45 CFC1B CFI CFL2 CGAS CGNL1 CH25H CHAC1 CHD2 CHIA CHN2 CHORDC1 CHST13 CHST9 CHSY1 CHTF8 CILP CISD1 CISD2 CISH CITED4 CKAP4 CKB CKS1B CKS2 CLDN1 CLDN16 CLDN3 CLGN CLIC2 CLIC4 CLK1 CLMP CLSTN1 CLU CMC2 CMPK2 CMTM3 CMTM7 CMTM8 CNN3 CNOT12 CNOT2 CNP CNTN1 CNTN4 CNTNAP5 COA8 COBLL1 COCH COL12A1 COL17A1 COL18A1 COL1A1 COL1A2 COL3A1 COL4A1 COL4A4 COL4A5 COL4A6 COL5A1 COL5A2 COL6A1 COL6A2 COL6A3 COL8A1 COL8A2 COLGALT2 COMMD1 COMMD4 COMMD6 COMP COMT COQ2 COQ9 COTL1 COX20 COX7A2 CPD CPE CPM CPNE8 CPQ CPT1A CPZ CR1L CRABP1 CREB3 CREB3L1 CREB3L2 CREBL2 CREG1 CRIM1 CRIP2 CRMP1 CRTAP CRYBA1 CRYBB1 CRYBG2 CRYL1 CRYM CSF1R CSF2RA CSF3R CSGALNACT2 CSRNP3 CSRP1 CSRP2 CST7 CTBS CTH CTHRC1 CTNNA2 CTNNA3 CTNNB1 CTNNBL1 CTNND1 CTSB CTSH CTSK CTSS CTTN CUX1 CWC22 CWH43 CXADR CXCL12 CXCL14 CXCR2 CXCR4 CYB561 CYB5R2 CYB5R4 CYBB CYP3A7 CYP4V2 CYP51A1 CYP8B1 CYRIB CYTH4 CYTIP DAB2IP DACH1 DACT1 DACT2 DAPP1 DAZL DBNDD2 DBX2 DCBLD1 DCLK2 DCLK3 DCLRE1B DCN DCTD DCTN5 DCUN1D3 DCX DDHD2 DDO DDR2 DDX25 DDX4 DDX43 DENND1B DEPDC1 DEPDC7 DERA DGKQ DHCR24 DHCR7 DHFR DIMT1 DIO2 DIO3 DIP2C DKK1 DKK3 DLC1 DLGAP5 DLL1 DLX5 DMBT1 DMRT1 DMRT2 DNA2 DNAJB4 DNAJB6 DNAJC12 DNAJC21 DNASE2B DND1 DNMT3A DNMT3B DOCK10 DOCK11 DPEP2 DPF3 DPH3 DPP10 DPYSL3 DSCC1 DSE DSP DTL DTX3L DUSP14 DUSP29 DUSP3 DUSP4 DYNC1I1 DYNC1LI2 DYNLT5 EAF2 EBF2 EBF3 ECE1 ECM2 ECPAS EDA EDN3 EDNRA EDNRB EEPD1 EFHB EFHC2 EFNA5 EFNB1 EGFL6 EGFL7 EGFR EGLN3 EGR1 EIF5B ELAVL2 ELAVL4 ELF1 ELFN1 ELMO1 ELOVL3 ELOVL5 ELOVL7 EMB EMILIN2 EMP1 EMP2 EMX2 ENAH ENC1 ENDOG ENPP2 ENPP3 ENTPD2 ENTPD3 ENTPD5 EOMES EPB41L2 EPB41L5 EPCAM EPHA1 EPHA3 EPHB2 EPHX2 EPSTI1 ERAP1 ERBB3 ERBB4 ERC1 ERI2 ERN1 ERO1A ERP29 ESRP1 ESRP2 ESS2 ESYT3 ETFBKMT ETHE1 ETNK1 EVI2A EVI2B EVL EVPL EXD1 EXO1 EXOC3L1 EXT1 EYA4 F10 F11R F13A1 F2RL1 F5 F7 FAAP100 FABP3 FABP4 FADS1 FADS2 FAM114A1 FAM13B FAM149A FAM169A FAM171B FAM180A FAM20A FAM20C FAM3D FAM53A FANCA FANCE FAP FAS FAT1 FBLN1 FBP1 FBXO5 FCER1G FCN2 FDFT1 FEN1 FERMT1 FEZF2 FGF1 FGF10 FGF12 FGF2 FGF7 FGF8 FGFBP1 FGFR1 FGFR2 FGFR3 FGFRL1 FGL1 FHL5 FHOD3 FIBIN FIGN FILIP1 FILIP1L FKBP1B FKBP5 FKBP6 FKBP7 FKBP9 FLI1 FLRT3 FLVCR2 FMNL1 FMNL2 FN1 FNBP1 FNDC1 FNDC3A FNDC3B FOS FOXC2 FOXG1 FRMD1 FRRS1 FRY FSCN1 FST FUCA1 FUT7 FUT8 FXYD6 FYB1 FZD1 FZD2 FZD3 FZD7 FZD9 G0S2 G6PC2 GAA GAB1 GABPB1 GABRA1 GADD45A GADD45B GALM GALNT17 GALNT18 GALNT2 GALNT3 GALNT5 GALNT6 GALNTL6 GAN GAS2 GAS2L3 GAS6 GATA2 GATA3 GATA5 GATM GBGT1 GBP7 GBX2 GCAT GCFC2 GCG GCN1 GCNA GCNT2 GCNT4 GCSH GDA GEM GFRA1 GFUS GGT1 GHDC GHR GHRH GINS1 GJA1 GJB5 GJB6 GJC1 GK5 GLDC GLI3 GLIPR2 GLRX GLT8D2 GLUD1 GLUL GMNN GNA11 GNAI1 GNE GNG10 GNG12 GNG4 GNPDA2 GNS GOLGA4 GOLIM4 GOLPH3L GOT1 GOT2 GPA33 GPAT2 GPC4 GPD1L GPR137B GPR149 GPR155 GPR160 GPR162 GPR39 GPR87 GPRC5A GPX7 GREM1 GRHL1 GRIA2 GRID1 GRIK4 GRK3 GRK4 GRK6 GRP GRTP1 GSC GSDMA GSDME GSTA3 GSTK1 GSTT1 GSTZ1 GTF2B GTF2H4 GTF3C5 GTPBP4 GTSE1 GTSF1 GUCA2A GULP1 GUSB GYG1 GYPC H1-8 H2AC20 H2BC17 HAAO HABP4 HACD4 HAGH HARBI1 HAS3 HAT1 HAVCR1 HBG2 HCLS1 HDGFL3 HEATR5A HELLS HEMGN HEPH HERC4 HGF HHEX HIC2 HMGA2 HMGB2 HMGB3 HMGCS1 HMOX1 HMX3 HOPX HORMAD1 HOXA4 HOXA7 HOXB7 HOXC6 HOXC9 HOXD11 HOXD4 HOXD8 HPCAL1 HPDL HPGDS HPSE HRH4 HSDL1 HSPA12A HSPA2 HSPB1 HSPH1 HTATIP2 HTR1B HTR2A HTRA3 HYAL2 HYCC1 HYI ICA1 ID1 ID2 IDI1 IFI30 IFIH1 IFIT5 IFT46 IGDCC3 IGF2BP2 IGF2BP3 IGF2R IGFBP2 IGFBP3 IGFBP4 IGFBP5 IGFBP7 IGSF1 IGSF21 IGSF6 IKBIP IL15RA IL16 IL1R1 IL2RG IL4 IL6 IL6R ILDR1 ILDR2 IMMP2L IMPA2 IMPG2 INCENP ING2 INHBA INPP5D INSIG1 IQSEC1 IRAG2 IRAK4 IRF2 IRF6 IRF7 IRF8 ITGA1 ITGA11 ITGA4 ITGAV ITGB1 ITGB2 ITGB3 ITM2A JAKMIP2 JAM3 JCAD JUP KCNA5 KCNAB1 KCNB1 KCNG1 KCNJ5 KCNK1 KCNK5 KCNMB1 KCNMB2 KCNMB4 KCTD1 KCTD15 KDELR3 KHDRBS3 KIAA0319L KIAA1143 KIF11 KIF15 KIF18A KIF18B KIF23 KIF24 KIF26A KIF2C KIF4A KIT KLF1 KLF13 KLF2 KLF5 KLF6 KLHL32 KLHL42 KLHL6 KPNA2 KREMEN1 KRT14 KRT19 KRT222 KRT4 KRT75 KRT8 KRTCAP3 LACC1 LAD1 LAMA1 LAMA5 LAMB1 LAMB2 LAMP1 LAMP2 LAPTM4B LAPTM5 LARP6 LARP7 LASP1 LAT2 LATS2 LBH LCP1 LCP2 LDHA LDLRAD1 LECT2 LETM1 LFNG LGALS1 LGALS2 LGALS3 LGALS4 LGALSL LHFPL2 LHFPL6 LIFR LIG3 LIMA1 LIMD2 LIN28A LIPG LMBRD2 LMCD1 LMNB1 LMO2 LMO4 LMO7 LNPK LOX LOXL2 LPAR1 LPAR6 LPCAT2 LPP LPXN LRATD1 LRIG1 LRIG3 LRP2 LRP2BP LRPAP1 LRR1 LRRC19 LRRC23 LRRC32 LRRC73 LRRTM4 LSAMP LSP1 LSS LTA4H LTBP1 LTF LUM LY6E LY75 LY86 LY96 LYG2 LYN LYPD6B LYVE1 LYZ MAB21L2 MACC1 MACROD2 MAD2L1 MAD2L1BP MAEL MAFB MAGI2 MAL2 MALL MAN1A1 MAN1C1 MAN2B2 MANBA MAP1A MAP1B MAP1LC3C MAP2 MAP2K5 MAP3K15 MAP3K19 MAP3K20 MAP3K5 MAP7 MAPK1 MAPK11 MAPK12 MAPKAPK3 MARCHF3 MARCHF8 MARCKSL1 MARK1 MASP2 MAT1A MATCAP2 MATK MBD2 MBD3 MBL2 MBLAC2 MBNL1 MBNL3 MCM2 MCM3 MCM5 MCTP1 MDK MEAK7 MEI1 MEOX2 METRNL MFAP3L MFGE8 MGAT4A MGAT4B MGAT5 MGMT MGST2 MIA2 MICALL1 MICU2 MID1 MID1IP1 MILR1 MIX23 MKNK1 MKRN3 MKX MLEC MLLT3 MMP16 MMP17 MMP2 MMP23B MNX1 MOCS3 MOV10 MOXD1 MPHOSPH10 MPPE1 MPPED1 MPZL2 MPZL3 MR1 MRPL45 MRPS35 MS4A15 MSC MSMB MSMO1 MSN MSRA MSRB3 MSX1 MSX2 MT-ND4L MT3 MT4 MTA3 MTCL1 MTCL3 MTHFD1L MTHFS MTR MTREX MX1 MXRA8 MYB MYC MYCT1 MYH10 MYH15 MYH9 MYL2 MYL9 MYLK MYO1C MYO1F MYO1G NAAA NACAD NACC2 NAF1 NAMPT NANOG NAPEPLD NARF NASP NAV2 NAV3 NBL1 NCAM1 NCBP2 NCF1 NCF2 NCF4 NCKAP1 NCS1 NDUFA5 NDUFB2 NECAP2 NECTIN3 NEFL NEGR1 NEK2 NELFCD NETO2 NEURL1 NFASC NFATC1 NFIB NFIC NFIL3 NFIX NGB NGF NHEJ1 NHERF1 NHERF2 NIBAN1 NINJ1 NINJ2 NIPAL1 NKAIN2 NKAIN4 NKX2-5 NKX3-2 NKX6-2 NLE1 NLRC5 NMB NMI NMNAT3 NOG NOP2 NOTCH2 NOTUM NOVA1 NOXA1 NOXO1 NPM3 NPTX2 NPY NQO2 NR0B1 NR2F2 NR6A1 NRK NRP1 NRSN1 NRTN NRXN1 NSDHL NSG1 NSRP1 NT5E NTM NTNG1 NTRK3 NTS NUAK1 NUAK2 NUF2 NUP210 NXNL2 OAF OASL OCLN ODF2L OLFML3 ORC1 ORC2 ORC6 OSBPL6 OSMR OSTN OTX2 P2RX7 P2RY13 P2RY6 P3H1 P3H3 P4HA1 P4HA2 P4HA3 PABPN1 PACSIN3 PADI1 PAICS PALD1 PALLD PALM2AKAP2 PAM PAM16 PANX1 PARP14 PARP4 PARP9 PARVA PARVG PAX7 PBK PCBD1 PCDH17 PCDH7 PCDHGA2 PCNA PCOLCE2 PCSK5 PCSK6 PCTP PCYT1B PDCD1 PDCD4 PDGFA PDGFC PDGFRL PDIA5 PDLIM1 PDLIM5 PDP1 PDPN PDZK1IP1 PDZRN3 PENK PERP PFKP PGGT1B PGLYRP2 PGM5 PHC3 PHEX PHGDH PHLDA2 PHLPP1 PI4K2B PICALM PID1 PIK3AP1 PIK3CD PIK3CG PIK3R1 PINX1 PIP4K2A PIP4P2 PITX1 PITX2 PIWIL1 PKN2 PKP4 PLA1A PLA2G4A PLA2R1 PLAAT1 PLAC8 PLBD1 PLCG1 PLCH1 PLCXD1 PLD4 PLEK2 PLEKHA3 PLEKHO1 PLG PLIN2 PLK1 PLK2 PLK3 PLOD1 PLOD2 PLPP1 PLPP3 PLS3 PLSCR1 PLXDC1 PLXDC2 PLXNC1 PM20D1 PMEL PMEPA1 PML PMP22 PNLDC1 PODXL POF1B POFUT2 POFUT4 POGLUT2 POGLUT3 POLR1B POLR1F POMT2 PON2 POSTN PPAT PPDPF PPEF1 PPFIBP1 PPIF PPL PPP1R21 PPP1R3C PPP1R9B PPP2R2C PRAM1 PRCP PRIMPOL PRKCH PRKCQ PRKD3 PRKG1 PRMT8 PRNP PROK2 PROS1 PRR13 PRRX1 PRSS35 PRTG PRXL2A PSAT1 PSCA PSD3 PSIP1 PSPH PSTPIP1 PSTPIP2 PTGES PTGS2 PTH1R PTHLH PTK2 PTK7 PTN PTPMT1 PTPN22 PTPN5 PTPN6 PTPRC PTPRF PTPRK PTPRS PTS PTTG1 PTX3 PUS10 PVALB PXDN PYCR2 QPCT RAB11FIP2 RAB19 RAB36 RAB3GAP2 RAB3IP RAB44 RAB5C RAB8B RAC2 RAD51 RAI14 RAI2 RALGDS RANBP10 RAP1GAP2 RAPGEF2 RARRES2 RASA3 RASGEF1A RASSF1 RASSF2 RASSF5 RASSF8 RBFOX2 RBM24 RBM38 RBM46 RBMS1 RBP1 RBP4 RBP5 RCN1 RCSD1 RDH12 RDM1 RDX REEP1 REEP5 RET REXO1 RFC2 RFC3 RFTN1 RFTN2 RGL1 RGN RGS1 RGS2 RGS7BP RHBG RHOJ RHOU RIC3 RIF1 RILP RIN2 RIN3 RIOK2 RIPK1 RIPK4 RLF RMDN1 RNASET2 RND2 RND3 RNF103 RNF122 RNF14 RNF152 RNF32 RNLS ROCK2 ROR2 RORA RP2 RPA2 RPA3 RPL21 RPP40 RPS27L RPS6KA5 RPS6KL1 RRAD RRAGB RRAGD RRBP1 RRM2 RSPH14 RSPH4A RTN1 RUBCNL RUMY1 RUNDC3B RUNX1 RUNX2 RUNX3 RYBP RYR3 S100A11 S100A13 S100A6 S100A9 S100B SACK1C SACK1F SACS SALL1 SALL4 SAMD4A SAMD9L SAP30 SASH1 SASH3 SAXO6 SCAMP2 SCG2 SCG5 SCHIP1 SCIN SCN8A SCNN1A SCRN1 SCTR SCX SDC1 SDC2 SDC4 SDCBP SDF4 SDSL SEC23A SEC24D SELP SEMA3A SEMA3D SEMA4B SEMA4D SEMA4G SEMA5B SEMA6D SEPTIN11 SEPTIN6 SEPTIN8 SERPINB6 SERPINE2 SERPINF1 SERPINH1 SESN1 SESN2 SESTD1 SFRP2 SGCB SGCE SGK1 SGK2 SGK3 SGO1 SH3BGRL SH3GLB2 SH3KBP1 SH3YL1 SHISA5 SIM2 SIRPA SIRT6 SKI SLA SLBP SLC10A7 SLC11A1 SLC12A3 SLC16A10 SLC16A3 SLC16A6 SLC16A9 SLC18A3 SLC1A3 SLC22A3 SLC25A15 SLC25A16 SLC25A25 SLC25A30 SLC25A37 SLC25A4 SLC25A46 SLC25A47 SLC28A3 SLC29A1 SLC2A1 SLC2A10 SLC2A3 SLC2A6 SLC30A1 SLC30A6 SLC31A1 SLC34A2 SLC35F1 SLC38A2 SLC41A2 SLC44A3 SLC4A10 SLC5A11 SLC5A8 SLC67A2 SLC6A15 SLC6A6 SLC6A9 SLC7A1 SLC9A8 SLCO1B3 SLCO5A1 SLIT3 SLITRK2 SMAD7 SMAP2 SMARCA2 SMC1B SMC2 SMOC1 SMPD3 SMURF2 SNAI1 SNAI2 SNAP91 SNCG SNRPA1 SNRPB SNTG1 SNX20 SNX21 SOAT1 SOCS1 SORL1 SOSTDC1 SOX11 SOX14 SOX17 SOX3 SOX4 SOX5 SOX9 SP5 SP8 SPAG4 SPARC SPATA18 SPATA2L SPECC1 SPI1 SPINK4 SPON2 SPP1 SPRED1 SPSB1 SPSB4 SPTLC3 SPTSSB SQOR SREBF2 SRFBP1 SRL SRPK2 SRPX SRPX2 SRSF2 SRSF3 SSBP2 SSPN ST14 ST3GAL1 ST6GAL1 ST6GALNAC2 ST8SIA4 STARD13 STARD4 STAT1 STEAP1 STIL STK10 STK17A STK31 STK39 STOM STRA8 STRBP STRIP2 STT3B STYK1 SUCLG2 SUCNR1 SULT1E1 SWI5 SYCP3 SYK SYNC SYNE1 SYNM SYNPR SYT15 SYT8 SYTL4 TACC1 TACC2 TAF5L TAGLN TAL1 TALDO1 TANC2 TAP1 TAPBP TAX1BP3 TBC1D9 TBCA TC2N TCERG1L TCF7L1 TCFL5 TCP11L1 TCP11L2 TDRD5 TDRD9 TDRKH TEAD1 TEAD3 TENM2 TERB1 TESC TFAP2A TFAP2C TFDP2 TFPI TGFB2 TGFB3 TGM2 TGM4 TH THBS1 THBS2 THG1L THPO THRB THY1 TIAM2 TIMD4 TIMM10 TIMP2 TIMP4 TIPARP TIPIN TJP1 TJP2 TK1 TLE3 TLR4 TLR6 TLR7 TMCC2 TMED3 TMEM121 TMEM123 TMEM138 TMEM140 TMEM169 TMEM204 TMEM242 TMEM26 TMEM43 TMEM45A TMEM45B TMEM82 TMEM97 TMF1 TMOD1 TMPRSS9 TMT1A TMTC1 TMTC4 TNC TNFAIP8 TNFRSF10B TNFRSF18 TNFRSF1B TNFRSF6B TNFRSF8 TNIP1 TNNC1 TNNC2 TNRC18 TNRC6C TNS1 TNXB TOMM34 TOP1MT TOR1A TP63 TPBG TPK1 TPM1 TPM2 TPST2 TPTE TRAF3 TRAF6 TRAFD1 TRAIP TRAPPC2L TRAPPC3 TREM2 TREML2 TRIB2 TRIM14 TRIM24 TRIM55 TRIM63 TRIM71 TRIP13 TRMT2B TRPC1 TRPC4 TRPM2 TRPS1 TRPV2 TRPV6 TSC22D3 TSHZ2 TSPAN1 TSPAN13 TSPAN2 TSPOAP1 TTC36 TTC39A TUB TUBA3E TUBAL3 TUSC3 TWIST1 TWIST2 TWSG1 TXLNG TXN2 TXNDC17 TYMS UACA UAP1L1 UBAP1 UBE2T UCHL1 UGT8 UHRF1 UNCX UPK1B UPK3BL1 URB2 UROD USP18 USP2 USP28 UTP3 VAV2 VAV3 VCAM1 VCAN VCL VEGFA VGLL1 VGLL3 VIM VIPR1 VMP1 VOPP1 VPREB3 VSNL1 VSTM2A VSTM4 VSX2 VWA1 WASF3 WASL WDFY4 WDR91 WEE1 WLS WNT10A WNT11 WNT3A WNT4 WNT5A WNT5B WSCD1 WWC1 XPNPEP3 YAP1 YARS2 YES1 YIPF5 YPEL1 YRDC YTHDC2 YWHAH ZAR1 ZAR1L ZBTB10 ZBTB20 ZC2HC1A ZC3H12A ZCCHC24 ZDHHC14 ZDHHC23 ZEB1 ZEB2 ZFAND2A ZFHX4 ZMYND11 ZMYND19 ZNF503 ZNF568 ZNF618 ZNF704 ZNF770 ZNF804A ZNF830 ZNFX1 ZP1 ZRSR2 ZSWIM7

Column: mmc2.xlsx-PGC-GeneSymbol
Genes (2343): AADACL4 ABCB6 ABCC8 ABCG1 ABCG2 ABHD6 ABLIM1 ABRAXAS1 ABTB3 ACAP3 ACBD7 ACKR3 ACOT7 ACOX1 ACSL1 ACSL5 ACSS1 ACSS3 ACTA1 ACTA2 ACTBL2 ACTC1 ACTG1 ACTN1 ACTN2 ACTR3B ACVR2B ACYP1 ADAD1 ADAM22 ADAM28 ADAM33 ADAMTS1 ADAMTS13 ADAMTS17 ADAMTS2 ADAMTS5 ADAMTSL2 ADAMTSL3 ADAP2 ADAT2 ADCYAP1R1 ADD1 ADD3 ADGRG3 ADIPOR2 ADNP ADORA2B ADRB2 AFAP1 AFF4 AFMID AGA AGAP3 AGBL4 AGPAT2 AGPAT4 AGR2 AGTR1 AHCTF1 AHNAK AHRR AIF1L AIFM3 AIP AK4 AKAP12 AKAP8L AKR1A1 AKR1B10 AKR1D1 AKR7A2 ALCAM ALDH1A2 ALDH1L2 ALDH3A2 ALDH4A1 ALDH5A1 ALDOB ALG2 ALOX5AP AMACR AMDHD1 AMN1 AMOTL2 AMT AMY1A AMY2A ANG ANGPTL2 ANK2 ANKDD1B ANKMY1 ANKRD13A ANKRD22 ANKRD31 ANKRD40 ANKRD44 ANKRD50 ANKRD9 ANO3 ANO5 ANTKMT ANTXRL ANXA1 ANXA13 ANXA5 ANXA6 AOAH AP1S3 AP3B2 AP3M2 AP3S2 APCDD1L APOA1 APOH APP AQP1 AQP9 AR ARAP3 AREG ARG2 ARHGAP11A ARHGAP15 ARHGAP22 ARHGAP25 ARHGAP26 ARHGAP28 ARHGDIB ARHGEF16 ARHGEF19 ARHGEF38 ARHGEF6 ARHGEF9 ARL10 ARL2BP ARL4A ARL5B ARL6IP1 ARMC2 ARPC1B ARPC3 ARPC5 ARPP21 ARRDC1 ARSB ARSJ ARSK AS3MT ASB13 ASB9 ASCL1 ASCL3 ASPH ASPM ASS1 ASTL ASZ1 ATF3 ATG10 ATG4B ATOH8 ATP10A ATP11A ATP11B ATP13A4 ATP1B1 ATP2B1 ATP6AP1 ATP6V0A4 ATP6V0E1 ATP6V0E2 ATP6V1D ATP6V1G3 ATP8A1 ATPAF1 ATXN7 AURKA AXIN2 B2M B3GAT2 B3GNT7 B4GALNT4 B4GALT2 B4GALT3 BACE2 BACH1 BAG1 BAG2 BAG3 BARD1 BARX2 BASP1 BAZ1A BBS10 BBS5 BCAR1 BCAS3 BCDIN3D BCL2 BCL9 BCLAF1 BCO1 BDNF BEAN1 BECN1 BEND4 BHLHE23 BHLHE40 BHMT BIN2 BIRC5 BLNK BLVRA BMAL2 BMP2 BMP2K BMP7 BMPER BMPR1B BOC BOK BORA BPHL BPI BRCA1 BRCA2 BRD1 BRD2 BST1 BTBD3 BTC BTG1 BTG2 BTK BTN1A1 BUB1 BUB1B C1GALT1C1 C1QA C1QB C1QC C1QTNF12 C1QTNF3 C3 C3AR1 C5 C8G CA10 CA3 CAB39L CABP1 CACFD1 CACNA2D1 CACNA2D3 CACNG3 CACYBP CADM1 CALD1 CALM1 CALML3 CALN1 CALR3 CAMK4 CAMLG CAMP CAPN10 CAPN2 CAPN3 CARD11 CARMIL1 CASP6 CASP8 CAST CAV2 CAVIN1 CAVIN2 CBLN1 CBLN2 CBS CC2D2A CCDC112 CCDC125 CCDC167 CCDC43 CCDC69 CCDC80 CCDC81 CCDC82 CCDC83 CCDC85A CCL4 CCN1 CCN2 CCN4 CCNA1 CCNB2 CCND3 CCNE2 CCNF CCNJ CCNJL CCNYL1 CCR5 CD109 CD1B CD1C CD200R1 CD24 CD28 CD38 CD44 CD59 CD72 CD74 CD80 CD81 CD83 CD9 CD99 CD99L2 CDC20 CDC25A CDC42BPA CDC42EP3 CDC45 CDC7 CDCA2 CDCA7 CDCP1 CDH1 CDH11 CDH13 CDH2 CDH3 CDH4 CDK1 CDK19 CDK2AP1 CDK6 CDKN2A CDKN2B CDKN3 CDO1 CDS1 CDX2 CEBPB CECR2 CELF2 CELF6 CENPC CENPH CENPQ CENPV CENPW CEP170 CEP19 CEP85L CEP89 CERCAM CERS6 CERT1 CETN1 CFAP36 CFAP45 CFC1B CFI CFL2 CGAS CGNL1 CH25H CHAC1 CHADL CHCHD4 CHD1L CHD2 CHIA CHIC2 CHN2 CHORDC1 CHRNA5 CHST11 CHST13 CHSY1 CHTF8 CILP CISD1 CISD2 CITED2 CITED4 CKAP4 CKB CKS1B CKS2 CLDN1 CLDN16 CLDN3 CLDN5 CLGN CLIC2 CLK1 CLMP CLN6 CLSPN CLSTN1 CLTA CLU CMBL CMPK2 CMTM3 CMTM7 CMTM8 CNIH2 CNMD CNN2 CNN3 CNOT12 CNOT2 CNP CNR1 CNRIP1 CNTN1 CNTN4 CNTNAP5 COA8 COCH COL11A1 COL12A1 COL18A1 COL1A1 COL1A2 COL3A1 COL4A4 COL4A5 COL5A1 COL5A2 COL6A1 COL6A2 COL6A3 COL8A1 COL8A2 COLEC10 COLGALT2 COMMD2 COMMD6 COMP COMT COPS4 COQ2 CORO2A COTL1 CPD CPE CPM CPN1 CPNE4 CPNE8 CPQ CPT1A CPZ CR1L CRABP1 CREB3L1 CREB3L2 CREBL2 CREG1 CREG2 CRIM1 CRIP2 CRMP1 CRTAP CRYBA1 CRYBB1 CRYBG2 CRYM CSF1R CSF2RA CSF3R CSRNP1 CSRNP3 CSRP1 CSRP2 CST7 CTBP1 CTBS CTDSPL CTH CTHRC1 CTNNA2 CTNNA3 CTNNB1 CTNNBIP1 CTNNBL1 CTPS2 CTSB CTSD CTSH CTSK CTSS CTTN CUTA CUX1 CXADR CXCL12 CXCL14 CXCL8 CXCR2 CXCR4 CYB5R2 CYBB CYP26B1 CYP3A7 CYP4V2 CYP51A1 CYP8B1 CYRIA CYRIB CYTH4 CYTIP DAB1 DAB2IP DACH1 DACH2 DACT2 DAP DAPP1 DAZL DBNDD2 DBX1 DBX2 DCAF6 DCBLD1 DCLK2 DCLK3 DCN DCTD DCTN5 DCUN1D3 DCUN1D4 DCXR DDHD2 DDR2 DDT DDX11 DDX25 DDX4 DDX43 DDX52 DDX55 DEGS1 DEPDC1 DEPDC1B DEPDC7 DEPTOR DGKQ DHFR DHRS2 DHRS7 DHRSX DIMT1 DIO2 DIO3 DIP2C DKK1 DKK3 DLC1 DLGAP5 DLL1 DMBT1 DMD DMRT1 DMRT2 DNA2 DNAAF19 DNAAF4 DNAI2 DNAJA1 DNAJB4 DNAJB6 DNAJC12 DNASE2B DND1 DNMT3B DOCK10 DOCK11 DOCK8 DOK5 DPEP2 DPH5 DPP10 DPT DPY30 DPYD DPYS DPYSL3 DPYSL4 DRC3 DRD3 DSCC1 DSE DSP DTL DTNA DTX3L DUSP1 DUSP26 DUSP3 DUSP4 DUSP5 DUT DYNC1I1 DYNC1LI2 DYNLT5 E2F4 EAF2 EAPP EBF3 ECE1 ECEL1 ECHDC2 ECM2 ECPAS EDA EDARADD EDNRB EEPD1 EFHB EFHC2 EFHD1 EFHD2 EFNA5 EGFL7 EGFLAM EGFR EGLN3 EGR1 EIF1AY EIF4G2 ELAVL2 ELAVL4 ELF1 ELFN1 ELMO1 ELOVL3 ELOVL5 ELOVL7 EMB EMILIN2 EML1 EML6 EMP1 EMP2 EMX2 ENAH ENC1 ENDOG ENG ENPP2 ENPP3 ENPP4 ENTPD2 ENTPD3 ENTPD5 EOMES EPAS1 EPB41L5 EPCAM EPDR1 EPGN EPHA1 EPHA3 EPHX2 EPN2 EPSTI1 ERAP1 ERBB3 ERBB4 ERC1 ERG ERI2 ERLIN1 ERN1 ESRP1 ESRP2 ESS2 ESYT3 ETF1 ETFBKMT ETHE1 ETS2 EVC EVI2A EVI2B EVL EVPL EXD1 EXO1 EXOC3L1 EXOC4 EXT1 F10 F11R F13A1 F2RL1 F2RL2 F5 F7 FABP3 FABP4 FADS1 FADS2 FAM114A1 FAM13B FAM149A FAM161A FAM169A FAM171B FAM174B FAM180A FAM20A FAM20C FAM3D FAM53A FANCA FANCB FANCC FANCE FANCL FAP FARP1 FARS2 FAS FAT1 FBLIM1 FBLN1 FBLN2 FBP1 FBXL2 FBXL20 FBXL3 FBXO15 FBXO16 FBXO45 FBXO5 FCER1G FCN2 FDFT1 FDX1 FERMT1 FEZF2 FGD4 FGF1 FGF12 FGF13 FGF2 FGF8 FGFBP1 FGFR1 FGFR2 FGFRL1 FGL1 FHIP1A FHIT FHL3 FHL5 FHOD3 FIBIN FICD FIGN FIGNL1 FILIP1 FILIP1L FKBP1B FKBP5 FKBP6 FKBP7 FKBP9 FLI1 FLNB FLRT3 FMNL1 FMNL2 FN1 FNBP1 FNDC1 FNDC3B FOS FOXA2 FOXC2 FOXG1 FOXO1 FRMD1 FRMD3 FRRS1 FRY FRZB FSCN1 FST FSTL1 FSTL4 FUT7 FUT8 FXYD6 FYCO1 FZD1 FZD2 FZD3 FZD7 FZD9 G0S2 G2E3 GAA GABPB1 GABRA1 GABRB2 GADD45A GADD45B GALK2 GALM GALNS GALNT17 GALNT2 GALNT3 GALNT5 GALNT6 GALNTL6 GAN GAREM1 GAS2L3 GAS6 GATA2 GATA5 GATA6 GATAD2A GATM GBGT1 GBP7 GCAT GCFC2 GCG GCHFR GCN1 GCNA GCNT2 GCNT4 GCSH GDA GDPD5 GEM GEN1 GFER GFRA1 GGCT GGT1 GHDC GHR GHRL GINS1 GJA1 GJB6 GJC1 GK5 GLA GLCCI1 GLDC GLI3 GLIPR2 GLMN GLRX GLT8D1 GLT8D2 GLUD1 GLUL GMNN GNA11 GNAI1 GNE GNG10 GNG12 GNG4 GNPDA2 GOLIM4 GOLPH3L GOT1 GPA33 GPAT2 GPC4 GPD1L GPD2 GPR137B GPR149 GPR155 GPR160 GPR162 GPR37 GPR39 GPR87 GPRC5A GPT2 GPX3 GPX7 GREM1 GRHL1 GRHPR GRIA2 GRIK4 GRK3 GRK4 GRP GRTP1 GSC GSDMA GSDME GSTA3 GSTT1 GTF3C5 GTSE1 GTSF1 GUCA2A GULP1 GUSB GXYLT1 GYPC H1-2 H1-8 H2AC20 H2BC17 HABP4 HACD4 HAND2 HARBI1 HAS2 HAS3 HAT1 HAUS1 HAUS2 HAUS6 HAVCR1 HBE1 HBG2 HCLS1 HDAC11 HDGFL3 HDLBP HEATR5A HECW1 HELLS HEMGN HERC4 HES1 HEY1 HHEX HHIP HIC1 HIC2 HIVEP2 HJURP HLF HMGA2 HMGB1 HMGB2 HMGB3 HMGN2 HMOX1 HMX3 HNRNPAB HNRNPDL HNRNPH3 HOMER3 HOPX HORMAD1 HOXA3 HOXA4 HOXA7 HOXA9 HOXB7 HOXC9 HOXD4 HOXD8 HPCAL1 HPGDS HPS1 HPSE HRH4 HS1BP3 HS3ST2 HS6ST1 HSDL1 HSF2 HSP90AA1 HSP90AB1 HSPA12A HSPA2 HSPA4L HSPA8 HSPB1 HSPB7 HSPH1 HTATIP2 HTR1B HTR2A HUS1 HYAL2 HYCC1 HYLS1 IBSP ICA1 ID1 ID2 ID3 ID4 IDH1 IDI1 IFI27L2 IFI30 IFIH1 IFIT5 IFT25 IFT27 IGDCC3 IGF2BP2 IGF2BP3 IGFBP2 IGFBP3 IGFBP4 IGFBP5 IGFBP7 IGSF21 IGSF6 IKZF1 IL16 IL18 IL18R1 IL1R1 IL2RG IL4 IL6 ILDR1 ILDR2 IMMP2L IMPA2 IMPACT IMPG2 INCENP ING2 ING5 INHBA INO80 INTS12 IPMK IQCE IQSEC1 IRAG2 IRAK1BP1 IRAK4 IRF2 IRF6 IRF7 IRF8 ISCA1 ITFG2 ITGA1 ITGA11 ITGA6 ITGAV ITGB1 ITGB2 ITGB3 ITGB3BP ITIH6 ITM2A ITM2C JAKMIP3 JAM3 JAZF1 JCAD JDP2 JOSD1 KANK1 KAT2B KAT7 KBTBD4 KCMF1 KCNA3 KCNAB1 KCNB1 KCNG1 KCNIP4 KCNJ5 KCNK1 KCNK5 KCNMA1 KCNMB1 KCNMB2 KCNMB4 KCTD1 KCTD6 KDELR3 KDM4C KDM5A KHDRBS3 KIAA1143 KIF11 KIF15 KIF18A KIF18B KIF20A KIF23 KIF24 KIF26A KIF2C KIF4A KIF5C KIT KLF1 KLF13 KLF2 KLF3 KLF5 KLF6 KLF7 KLHDC8A KLHL13 KLHL32 KLHL42 KLHL6 KNTC1 KPNA3 KREMEN1 KRT14 KRT19 KRT4 KRT8 KYAT3 LACC1 LAD1 LAMA1 LAMA3 LAMA5 LAMB2 LAMC2 LAMP1 LAPTM4A LAPTM4B LAPTM5 LARP6 LARP7 LASP1 LAT2 LATS2 LBH LBR LCMT1 LCP1 LDB2 LDHA LDLRAD1 LECT2 LFNG LGALS1 LGALS3 LGALS4 LGMN LHCGR LHFPL2 LHFPL5 LHFPL6 LIFR LIG3 LIMA1 LIMD2 LIN28A LIPT1 LITAF LMCD1 LMO2 LMO4 LMO7 LOX LOXL2 LPAR1 LPAR6 LPCAT2 LPCAT3 LPP LPXN LRATD1 LRCH2 LRIG1 LRIG3 LRP11 LRP1B LRP2 LRP2BP LRP3 LRPAP1 LRRC19 LRRC23 LRRC32 LRRC40 LRRC42 LRRC4C LRRC73 LRRC8B LRRTM4 LRSAM1 LSAMP LSM10 LSM5 LSP1 LSS LTBP1 LTF LUM LY6E LY75 LY86 LY96 LYAR LYG2 LYN LYRM7 LYSMD2 LYVE1 LYZ MAB21L1 MAB21L2 MACC1 MACF1 MAD2L1 MAD2L1BP MAEL MAFB MAFF MAK16 MAL2 MALL MAN1A1 MAN1B1 MAN1C1 MAN2B2 MAP1B MAP1LC3C MAP2 MAP2K5 MAP3K15 MAP3K19 MAP3K20 MAP3K5 MAPK11 MAPK12 MAPKAPK2 MAPKAPK3 MARCHF3 MARCKSL1 MASP2 MAT1A MATCAP2 MATK MBD3 MBLAC2 MBNL1 MBNL2 MBNL3 MCM2 MCM3 MCM3AP MCM5 MCTP1 MDH1 MDK MDM2 ME3 MEF2A MEI1 MELK MEOX2 MEST METAP2 METRNL METTL25B MEX3A MFAP3L MFGE8 MFSD1 MFSD12 MGAT3 MGAT4C MGLL MGMT MGST2 MIA2 MICU2 MID1 MILR1 MIPOL1 MKNK1 MKRN3 MKX MLLT3 MMP16 MMP17 MMP2 MMP23B MNAT1 MND1 MNX1 MOCOS MOV10 MOXD1 MPC2 MPHOSPH6 MPP2 MPPE1 MPPED1 MPZL3 MRPS16 MRPS23 MSC MSH2 MSH6 MSMB MSMO1 MSRA MSRB3 MSX1 MSX2 MT-ATP8 MT-ND4L MT3 MT4 MTA3 MTAP MTCL1 MTCL3 MTF2 MTFMT MTFP1 MTFR1 MTHFD1L MTHFS MTMR8 MTREX MTRF1 MX1 MXD1 MXRA8 MYB MYBPH MYC MYCT1 MYH15 MYH9 MYL2 MYL3 MYL4 MYL9 MYLK MYO1C MYO1F MYO1G MYOD1 NAA38 NAAA NAALADL2 NACAD NACC2 NANOG NAPEPLD NARF NASP NAV2 NAV3 NBL1 NCAM1 NCAPG2 NCBP2 NCEH1 NCF1 NCF2 NCKAP1 NCS1 NDRG1 NDUFAF4 NDUFB1 NECAP2 NECTIN3 NEFL NEFM NEGR1 NEK2 NEK6 NELFCD NELL2 NETO2 NEURL1 NEXMIF NFASC NFATC1 NFE2L1 NFIA NFIB NFIX NFKB1 NFKBIA NGB NGF NHERF1 NIBAN1 NID1 NINJ1 NINJ2 NIPAL1 NKAIN2 NKX2-5 NKX3-2 NKX6-2 NLE1 NMB NME3 NMNAT3 NOG NOL12 NOP2 NOTCH2 NOTUM NOVA1 NOXO1 NPLOC4 NPM3 NPTX2 NPY NQO2 NR0B1 NR2F2 NR6A1 NRK NRP1 NRSN1 NRXN1 NSD1 NSDHL NSG1 NSMCE4A NSUN2 NT5C3A NT5E NTM NTN4 NTNG1 NTPCR NTRK3 NTS NUAK1 NUAK2 NUCB2 NUCLEOLIN NUDT2 NUDT4 NUF2 NUP155 NUP43 NUSAP1 NXNL2 NXPH2 OAF OASL OAT ODC1 ODF2L OGDHL OLFML3 OMA1 OPHN1 OPRM1 ORAI2 ORC1 ORC2 ORC6 OSBPL6 OSCP1 OSMR OSTN OTUD1 OTX2 OXCT1 P2RX7 P2RY13 P2RY6 P3H1 P3H3 P4HA1 P4HA2 P4HA3 PABPN1 PACSIN3 PADI1 PAICS PALD1 PALLD PAM PAMR1 PANX1 PARD6G PARM1 PARP1 PARP11 PARP14 PARP4 PARP9 PARVA PARVB PARVG PAX7 PBK PCBD1 PCBD2 PCDH1 PCDH15 PCDH17 PCDH18 PCDH7 PCDHGA2 PCNA PCNX2 PCOLCE2 PCSK2 PCSK6 PCTP PCYT1B PDCD1 PDCD4 PDCL2 PDGFC PDGFRL PDK1 PDLIM1 PDLIM5 PDLIM7 PDP1 PDPN PDX1 PDZK1IP1 PDZRN3 PECR PENK PERP PEX1 PEX12 PGBD5 PGD PGGT1B PGLYRP2 PGM5 PHACTR1 PHAX PHEX PHF2 PHF20 PHGDH PHLDA2 PHPT1 PHYHD1 PHYKPL PI4K2B PICALM PID1 PIK3AP1 PIK3CB PIK3CD PIK3CG PIK3R1 PINX1 PIP4K2A PIP4P2 PIP5K1B PITX1 PITX2 PIWIL1 PKN2 PLA2G4A PLA2R1 PLAA PLAAT1 PLAC8 PLAU PLBD1 PLCG1 PLCH1 PLD4 PLEK2 PLEKHA3 PLEKHB2 PLEKHO1 PLG PLK1 PLK2 PLK3 PLOD1 PLOD2 PLPP1 PLPPR5 PLS3 PLSCR1 PLXDC1 PLXDC2 PLXNA4 PLXNC1 PMEL PMEPA1 PML PMP22 PNLDC1 PNO1 PNRC2 POC5 POF1B POFUT2 POFUT4 POGLUT2 POGLUT3 POLR1B POLR1F POMT2 PON2 POP5 POSTN PPARG PPAT PPDPF PPEF1 PPFIBP1 PPIF PPL PPP1R14C PPP1R21 PPP1R3B PPP1R9B PPP2R2C PPP2R3B PPRC1 PRAG1 PRAM1 PRCP PRELID3A PRELID3B PRKAB1 PRKAR2B PRKCQ PRKCZ PRKN PRLH PRMT8 PRNP PRODH PROS1 PRPS2 PRPSAP2 PRR13 PRRG1 PRRX1 PRSS35 PRTG PRXL2A PSAP PSAT1 PSCA PSD3 PSIP1 PSPH PSTPIP1 PSTPIP2 PTGDS PTGES PTGR1 PTGS1 PTGS2 PTHLH PTK2 PTK7 PTMS PTN PTPN22 PTPN5 PTPN6 PTPRC PTPRF PTPRK PTRH2 PTS PTTG1 PTX3 PUDP PUS10 PVALB PXDN PXYLP1 PYCR2 PYGO1 QDPR QPCT QRFPR R3HCC1 RAB19 RAB20 RAB23 RAB29 RAB36 RAB3B RAB3GAP2 RAB3IP RAB43 RAB44 RAB5C RAB8B RAC2 RACGAP1 RAD17 RAD50 RAD51 RAD52 RAI14 RAI2 RALGDS RANBP10 RAP1A RAP1GAP2 RAPGEF2 RARRES2 RASGEF1A RASL11B RASSF1 RASSF2 RASSF5 RASSF9 RAVER2 RB1 RBFOX2 RBM17 RBM24 RBM38 RBM46 RBMS1 RBP4 RBP5 RCAN3 RCL1 RCN1 RCSD1 RDM1 REEP1 REEP3 REEP5 RELL1 RERG REST RET RETSAT REXO1 RFC3 RFTN1 RFTN2 RGN RGS1 RGS18 RGS2 RGS3 RGS4 RGS6 RGS7BP RHBG RHOJ RHOQ RHOU RIC3 RIF1 RILP RILPL1 RIN2 RIN3 RIPK1 RIPK4 RMDN1 RMI1 RNASET2 RND2 RND3 RNF103 RNF122 RNF130 RNF14 RNF152 RNF182 ROBO2 ROCK2 ROR1 ROR2 RORA RP2 RPA2 RPIA RPL3L RPP40 RPS27L RPS6KA2 RPS6KB1 RPS6KL1 RRAD RRAGB RRAGD RRBP1 RRM2 RRN3 RRP7A RSPH14 RSPH4A RSPH9 RSPO1 RSPO3 RUBCNL RUMY1 RUNDC3B RUNX1 RUNX1T1 RUNX3 RYBP RYR3 S100A10 S100A11 S100A13 S100A6 S100A9 S100B SACK1C SACK1D SACK1F SACS SALL1 SALL4 SAMD13 SAMD4A SAMD9L SART3 SASH1 SASH3 SAXO6 SBNO1 SCAF11 SCAMP2 SCD5 SCHIP1 SCIN SCN2A SCN4B SCN8A SCNN1A SCRN1 SCT SCX SDC1 SDC2 SDC4 SDF4 SDHA SDSL SEC24D SEL1L SELENBP1 SELENOP SELP SEMA3A SEMA3D SEMA4D SEMA4G SEMA6D SEPTIN11 SEPTIN6 SEPTIN8 SERPINB6 SERPINE2 SERPINF1 SERPINH1 SERPINI1 SERTAD2 SERTAD4 SESN1 SESTD1 SETD7 SF3B6 SFRP2 SFRP4 SFRP5 SFT2D2 SFXN1 SGCB SGK1 SGK2 SGK3 SGO1 SH2D4A SH3BGRL2 SH3BGRL3 SH3GL3 SH3GLB1 SH3GLB2 SH3PXD2B SH3YL1 SHISAL2A SHQ1 SIM2 SIRPA SIRT6 SIX1 SKI SLA SLBP SLC11A1 SLC13A3 SLC16A10 SLC16A3 SLC16A9 SLC18A3 SLC1A1 SLC1A3 SLC22A3 SLC25A12 SLC25A13 SLC25A15 SLC25A22 SLC25A25 SLC25A30 SLC25A37 SLC25A4 SLC25A46 SLC25A47 SLC28A3 SLC2A1 SLC2A10 SLC2A6 SLC30A6 SLC31A1 SLC34A2 SLC35F1 SLC35F2 SLC35F3 SLC37A3 SLC38A2 SLC39A11 SLC39A13 SLC41A2 SLC44A3 SLC46A3 SLC4A10 SLC6A15 SLC6A4 SLC6A6 SLC6A9 SLC7A1 SLC7A6 SLCO5A1 SLF1 SLIT1 SLIT3 SLITRK2 SMAD7 SMAP2 SMARCA2 SMC1B SMC2 SMC5 SMOC1 SMPD3 SMS SMURF2 SNAI2 SNAP91 SNCG SNRK SNTG1 SNX18 SNX20 SNX22 SNX4 SNX6 SOAT1 SOCS1 SORL1 SOX11 SOX14 SOX17 SOX3 SOX4 SOX9 SP5 SP8 SPAG4 SPARC SPATA18 SPATA2L SPDYA SPI1 SPINK4 SPOCK3 SPON2 SPP1 SPSB1 SPSB4 SPTSSB SQOR SRC SRGAP1 SRI SRL SRPK2 SRPX2 SRSF2 SRSF5 SSBP2 SSPN SSX2IP ST13 ST14 ST3GAL3 ST3GAL4 ST6GAL1 ST6GALNAC1 ST6GALNAC2 STAG1 STARD13 STEAP1 STEAP3 STIL STK10 STK17A STK31 STK39 STMN1 STOM STRA8 STRBP STRIP2 STYK1 SUCLG2 SUCNR1 SULT1B1 SUV39H2 SWAP70 SWI5 SWT1 SYCP3 SYK SYNC SYNE1 SYNM SYNPR SYPL1 SYT12 SYT8 SYTL4 TACC1 TACC2 TAFA1 TAGLN TAL1 TAL2 TALDO1 TANC2 TAOK3 TAP1 TAPBP TBC1D8 TBCA TBCE TCEA2 TCEANC TCERG1L TCF3 TCF7L1 TCFL5 TCP11L1 TCP11L2 TDP1 TDRD12 TDRD5 TDRD9 TDRKH TEAD3 TENM2 TERB1 TERF1 TESC TFAP2A TFAP2C TFDP2 TFEB TFPI TFPI2 TGFB2 TGFB3 TGM4 THBS1 THBS2 THBS4 THRB THY1 THYN1 TIAM2 TIMD4 TIMM10 TIMP2 TIMP3 TIMP4 TIPARP TIPRL TJP1 TJP2 TK1 TLE3 TLR4 TLR6 TLR7 TM7SF3 TMC7 TMCC2 TMED3 TMEFF2 TMEM119 TMEM123 TMEM128 TMEM140 TMEM169 TMEM170B TMEM204 TMEM242 TMEM26 TMEM38B TMEM45A TMEM45B TMEM64 TMEM70 TMEM82 TMOD1 TMPRSS9 TMSB4X TMT1A TMTC1 TMTC4 TMX4 TNC TNFAIP2 TNFAIP6 TNFAIP8 TNFRSF10B TNFRSF18 TNFRSF1B TNFRSF6B TNFRSF8 TNFRSF9 TNFSF10 TNIP1 TNNC1 TNNC2 TNRC18 TNS1 TNXB TOM1 TOMM34 TOMM5 TOP1MT TOR1A TOR1B TOX3 TP63 TPD52 TPH2 TPK1 TPM1 TPM2 TPPP TPST2 TPTE TPX2 TRAF5 TRAF6 TRAFD1 TRAIP TRAM1 TRAPPC2L TRAPPC3 TRAPPC5 TRAPPC9 TREM2 TREML2 TRIB2 TRIM14 TRIM23 TRIM24 TRIM37 TRIM55 TRIM63 TRIM65 TRIM71 TRIM8 TRIP13 TRMT10C TRMT13 TRMT2B TRPC1 TRPC3 TRPC4 TRPM2 TRPS1 TRPV2 TRPV6 TSC22D3 TSHZ2 TSKU TSN TSPAN1 TSPAN13 TSPAN15 TSPAN2 TSPO TSPOAP1 TTC36 TTC39A TTC8 TTC9 TTF1 TUBA3E TUBB2B TUSC3 TVP23A TWIST2 TWSG1 TXLNG TXNDC17 TXNRD1 TYMS TYRO3 UAP1L1 UBE2Q2 UBE2QL1 UBE2T UBL3 UBTD2 UCHL1 UGT8 UNCX UPK1B UPK3BL1 UROD USH1C USP12 USP18 USP2 USP28 USP44 UTP20 VASH1 VAV3 VCAM1 VCAN VCL VDAC1 VEGFA VGLL1 VGLL3 VIM VIPR1 VMP1 VPREB3 VSNL1 VSTM4 VSX1 VSX2 VTN VWC2 WASF1 WASF3 WASL WDHD1 WDR77 WDR91 WEE1 WFDC1 WLS WNT10A WNT11 WNT3A WNT4 WNT5A WNT5B WNT8A WSB1 WWC1 WWC2 XPA XPNPEP3 YAP1 YES1 YIPF5 YPEL1 YPEL2 YRDC YTHDC2 YWHAG ZAR1 ZAR1L ZBTB10 ZBTB2 ZBTB20 ZBTB43 ZC2HC1A ZC3H12A ZCCHC24 ZCRB1 ZEB1 ZEB2 ZFAND2A ZFHX4 ZMYM2 ZMYND11 ZMYND19 ZNF217 ZNF365 ZNF367 ZNF488 ZNF503 ZNF568 ZNF618 ZNF704 ZNF804A ZNF831 ZNFX1 ZP1 ZP3 ZPBP ZRSR2 ZSWIM7 ZYX ZZZ3
